Gene lists read by software from the paper's tables and supplementary files (Rummagene). Names were converted to human gene symbols, whatever the organism studied; row order is not kept.

Genes (9): ACTA2 COL1A1 COL3A1 COL5A1 MMP1 PLOD2 SERPINH1 XBP1 YWHAZ
Column: fmed-07-615774.nxml--Gene
Caption: and optimized to have calculated 95–105% reaction efficiency; the used sequences are shown in **Table 1**  Primer sequences used for q-PCRCOL1A1COL3A1COL5A1FN1EDASERPINH1PLOD2MMP1CSTKACTA2XBP1YWHAZ

Paper: PMC7841046
